Paper: PMC4500917
Source: Rummagene, which extracts columns of genes from supplementary tables. Genes are given as human symbols even where the study used another organism, and not in the table's order.

Column: Table9.XLS-Sheet1-Unnamed_4
Caption: Click here for additional data file
Genes (50): UGDH, SAR1B, NUS1, PDX1, GPT, GANAB, PTEN, DAD1, ISYNA1, GALT, POFUT2, AKT1, COG7, CALR, ERN1, CHIT1, NUP98, ACLY, XYLT1, TPSAB1, MGAT3, RPN2, IDH2, AAAS, IDH1, HK1, GALK1, GNPNAT1, PGP, ADH1A, GMPPA, ALG11, MNS1, ENO1, RPIA, RDM1, DOLK, GALM, DGAT2, UXS1, MAT2B, GLYR1, OSTC, XYLT2, RAE1, NAGK, SDF2, ALG13, SPECC1, RPE

Column: Table7.XLS-Sheet1-Unnamed_4
Caption: Click here for additional data file
Genes (9): CCS, PARK7, MPV17, GPX1, BAK1, UCP2, HSPA1A, CNOT9, RELA

Column: Table8.XLS-Sheet1-Unnamed_4
Caption: Click here for additional data file
Genes (117): MECR, ATR, ERCC2, BAK1, MSH2, ROS1, MTDH, RAX2, MIB2, ANK1, MGLL, DCPS, RNF10, PSME4, PWP2, PTEN, PTH2, RAB2B, ATAD1, CAP2, CRY1, ATM, SCYL2, NDC80, RNF14, SPCS2, PIGU, IDE, MLST8, MED14, CSN3, SUPT20H, EID1, MMS19, AP2A1, NUP98, SUGT1, HBS1L, SPCS1, SRPK1, AURKC, FAR1, AVP, ARF1, SUMO1, EEA1, WWOX, TPK1, MSH6, NLE1, RNASE1, NLRC3, NUDT4, MED12, G3BP2, PDCD4, DGAT1, STK36, SRPRA, CDC20, EBF1, SCAI, TNKS2, MYH9, ANK3, PDX1, VDAC1, DGKI, PPT1, RELA, STRAP, RAE1, FNTA, ERN1, BRAP, NBR1, PSMD6, NPR1, DGKE, PSMF1, FER, TAF7, ELF3, EPN1, CALR, MGST3, SNW1, NTF3, AURKB, RGL1, ABHD6, G3BP1, GATA1, NPHP3, HK1, ARF4, CNOT9, PDIA6, FADS1, MYO5A, ITPK1, FKBP4, MGRN1, HYOU1, ULK2, PARK7, ARHGAP35, SYP, AAAS, CRK, CAMK1, STK24, AKT1, TEX2, NOVA1, SYK, ACSL1
